Paper: PMC8249833
Gene lists read by software from the paper's tables and supplementary files (Rummagene). Names were converted to human gene symbols, whatever the organism studied; row order is not kept.

Column: 10534_2021_Article_328.nxml--Transporter
Caption: at the thick ascending Loop of Henle (65%) and in distal convoluted Tube (DCT) (**3**)  List of magnesium transporters in different organs and diseasesassociated with its abnormalitiesMembers of the Cyclin M (CNNM)CNNM1CNNM2CNNM3CNNM4Transient receptor potential melastatin cation channelsTRPM6TRPM7Solute carrier family 41 memberSLC41A1SLC41A2Mitochondrial RNA splicing 2 Mrs2Paracellin-1Mg2 + transporter 1 MagT1
Genes (8): CNNM1 CNNM2 CNNM3 CNNM4 SLC41A1 SLC41A2 TRPM6 TRPM7
